Paper: PMC12863820
Source: Rummagene, which extracts columns of genes from supplementary tables. Genes are given as human symbols even where the study used another organism, and not in the table's order.

Column: medi-105-e47376.nxml-Table_2-Gene_symbol
Genes (8): PPARG, TP63, ARPC1B, TERF2, RASSF5, CDK2, FGF21, SMAD3

Column: medi-105-e47376.nxml-Table_3-Outco_gene
Genes (5): BCL2L1, NEK4, DNMT3B, ERRFI1, RAF1

Column: medi-105-e47376-s001.xlsx-Table_S1-Located_Gene; medi-105-e47376-s001.xlsx-Table_S2-Gene; medi-105-e47376-s001.xlsx-Table_S3-Gene
Genes (622): CD34, TPX2, IRF3, RRM2B, CDK2AP1, WWP1, ACLY, FBXO31, HMGCR, IGFBP1, CBX8, SMARCD1, ATF6, RAP1GAP, ITPK1, TIMELESS, NFE2L2, FERMT2, MVK, CCNA2, SNAI1, MET, CHEK1, POU5F1, CTNNB1, NDRG1, RPTOR, PAK4, PPM1B, GNG11, TP53BP2, NPM1, DICER1, ITPKB, TBPL1, VENTX, CDKN1C, E2F7, CCND3, MYBBP1A, FOXP1, SELENBP1, NOLC1, VCAN, CDCA2, SERPINB2, CLPP, INCENP, DDB2, OXTR, DMTF1, KAT5, CD82, KNDC1, HSPA9, PRKCD, NUAK1, RECK, FNTB, RRAD, SFN, TOM1, DLC1, TP53I3, UBE2N, TWIST1, TGFB2, KDM4A, SIAH1, EGR2, PPARGC1A, PARK7, NANOG, WNT5A, LOX, SMARCB1, BLVRA, BTG2, SMAD2, STAT5A, ANAPC1, ATM, KIF11, STAT3, SOD2, FOXM1, TGFBR2, PRODH, CLU, GDF15, NUTF2, TYK2, CBS, HTRA1, PINK1, PES1, HDAC7, ARG2, CDKN1B, LY6D, XPC, IFI16, VDR, EPHA3, NCAPG2, GAPDH, CYB5R3, PELP1, CAV1, HDAC1, RHOA, MAP2K1, SIRT2, MEN1, RBBP4, DIRAS3, BAG3, ASPH, ANXA5, TGFBR1, RPL11, CTSB, MTHFD2, FOXA1, IRAK4, TP53BP1, FOXO1, HK3, NR1H2, NDST2, SPI1, TRRAP, EGFR, GRIK2, POT1, TACC3, THRB, UBE2I, CHD5, CDK5R1, PHGDH, ETS1, TP53INP1, DUSP6, EHMT2, FBXO4, CKB, CDK4, MEF2A, TGFB1I1, NSUN2, ALDOA, PSMB1, SENP7, BMPR2, EPAS1, SIRT6, PRKD2, OPA1, PHB2, BCL3, KLF4, TEAD4, ZNF148, RBP1, MIF, MAP4K1, HRAS, SIRT1, NEK6, EGLN1, IL6, IL1A, AKT3, TMEM9B, PTTG1, TRDMT1, PATZ1, SUMO3, PCGF2, HIPK2, PDGFB, SLC13A3, TOP3A, YAP1, BCL6, AGR2, MAP2K7, ZMYND11, RRAS2, STIM1, BTG1, KDM5B, BTG3, EZH2, NADK, NFKBIA, AKR1B1, ENG, SKP2, PRMT6, LGALS3, EHF, KCNJ12, ULK3, MAEL, PNPT1, LPAR3, NBR1, KRT19, ADCK5, IGFBP7, CLCA2, ALDH2, SPARC, ITGB3, MCAM, AHR, KEAP1, TRPM8, NLK, SOX5, ENDOG, NACC1, PIK3R5, EIF2AK3, TERT, HSPA2, MAP3K5, ID1, MARCKS, RPS9, MCM7, FGFR2, S100A6, UHRF1, MAP2K3, ESRRB, FXR1, SIRT7, GKN1, ATG12, RAPGEF4, ITGB4, CDCA4, IRF7, YPEL3, MCL1, BIN1, HSPA1A, FOXD1, CXCR2, ORAI1, CDC7, INPP4B, RNASEH2B, KIFC1, CYP26A1, EIF4E, AGT, XAF1, ZMAT3, FASN, SOCS1, ETV6, MEIS2, LIMA1, ATG4D, ABI3, BUB1B, NRF1, ARID1A, RPS14, TBX3, GRK6, PPARG, RB1, CEBPB, NEK1, TNFSF13, NF2, NLRX1, NF1, STAT5B, WNT2, ARID3A, WSB1, SFRP1, KDR, RAF1, PITX1, RNASEL, CBX7, TRPM7, FGF21, ITPR3, NOTCH1, RECQL4, FSCN1, MMP7, MT1G, MATK, SMAD3, CPT1C, MINK1, NEK4, NEK9, EWSR1, FGFR1, HOPX, MYBL2, PON1, DPP4, TBX2, ETS2, DPY30, CDK6, ENTPD7, LIN54, ARRB1, EPOR, IL24, SPOP, BCL11B, IRF5, BRAF, CHAF1B, UBE2C, BHLHE40, RAD23B, NHEJ1, BCL2, ARID1B, METTL14, MTOR, CTSD, YEATS4, GRN, WNT16, ASXL2, MAST1, WT1, DUSP1, AKTIP, KDM1A, DOT1L, MVP, PROX1, MYLK, DUSP3, PLA2G2A, HMGA1, PAX8, E2F1, ARF1, DDAH2, PPP1R13B, ERRFI1, HIRA, HDAC3, CNOT6L, SALL1, FASTK, GATA4, RELB, E2F3, LMNB1, NR2E1, FGFR3, CHUK, ASAH1, SLC31A2, HSP90AA1, PTK2, OTX2, CCL2, BCL2L1, NOTCH3, PPP2R5A, UBTD1, GNMT, RARB, SUZ12, MAPK1, MAD1L1, ITPR2, WIF1, ATF7IP, SOX4, ATG16L1, EIF4EBP1, EEF1E1, KDM2B, MNX1, TBK1, SERPINE1, JAK2, MAF, ESR1, CDH1, DHCR24, FBXO5, MKRN1, LEO1, CARM1, DNMT3A, HNRNPC, KCNA1, MCM3AP, MEOX1, MDK, TTK, NEK2, MYCN, UBE3A, IGFBP5, ZEB1, MAP2K6, ZNF217, ALKBH3, MAP3K14, SMARCA4, SDC1, SYT7, CNOT6, MCRS1, LCN2, KDM6B, SOX1, HSP90AB1, ACER2, POU3F1, ZDHHC3, BLK, SRF, ARPC1B, LIMK1, SYT1, PYGL, IGFBP3, STAT1, ERCC1, CDKN1A, HJURP, SLC5A2, ATG7, HBP1, LAYN, NUAK2, NIPA2, EIF2AK2, SREBF1, GMPS, SGK1, YWHAZ, AKT1, PDCD10, SORBS2, ATG10, SIX1, MAGOHB, TP63, SMARCA2, RTN4, LIN9, NTN4, AXL, PTGS2, ING1, CPEB1, TSC22D1, TERF2, MORF4L1, GRK4, SYK, HEPACAM, LIN52, MAPK9, SUPT5H, HIVEP1, BIRC5, RUNX1, PAPSS2, BMS1, ATXN10, MAPK14, HDAC4, FXN, ABI3BP, LATS2, SIK1, DDIT4, PML, ATP6V0A2, ITSN2, TLR4, TLR2, MOS, CDK18, RBPJ, KL, TP53, CASP2, YWHAB, PIK3CA, BMP4, IRF1, HNRNPAB, FIS1, ERBB2, PDIK1L, MAPK12, ASF1A, NEDD4, CCND1, WNT7B, PLD2, USP1, RASSF5, RASSF4, HNRNPA1, MAD2L1, STUB1, KIF2C, MAPKAPK5, KSR2, LMNA, CSNK2A1, HMGA2, AAK1, CRISPLD2, PGR, HAS1, EIF4G2, PMVK, MUC4, BRIP1, STK40, ME1, CIT, DGCR8, MAP2K2, ELAVL1, GGCT, PDZD2, SENP1, PRKCH, RBL2, OGG1, CXCL1, PARP1, TAGLN, SAMHD1, PLA2R1, CREG1, TLR10, SRC, DIDO1, FERMT1, FLT1, LPAR1, CUX1, TGFBI, HAUS4, MXD4, MDC1, ALOX15B, HSPB1, ITPR1, NINJ1, CTNNAL1, RASSF1, ING5, TPP1, SIN3B, CSNK1A1, SMAD1, CCNB1, TFDP1, LOXL2, MMP9, PAK2, PINX1, BNIP3L, CEBPG, HSF1, PURB, CENPA, UBE2V1, WIPI1, SMG1, BAZ1A, PRPF19, DNMT3B, SMAD5, HSPA5, SMAD6, IMMT, TEAD1, TFG, PRKAA2, ATF3, CDK5, STK32C, BRCA1, RRM1, LATS1, RBM38, CDK2, PPP2R1A, ILF3, ME2, TYMS, NFKB2, MUS81, KDM4C, XPO1, TWIST2, ENO1, NOX4, TLR3, MAP3K6

Column: medi-105-e47376-s001.xlsx-Table_S2-ENSEMBL; medi-105-e47376-s001.xlsx-Table_S3-ENSEMBL
Genes (595): TP53BP1, HAS1, NEK1, SPI1, PPP2R5A, NR1H2, SFRP1, SIRT1, YAP1, MCM7, E2F3, IMMT, BTG2, KSR2, EIF4E, EGFR, SERPINB2, GNG11, LAYN, CRISPLD2, CDH1, WIF1, ATM, YPEL3, KDM5B, MKRN1, GNMT, PSMB1, FGF21, CSNK2A1, ILF3, ATG4D, CD34, EIF2AK2, HMGA1, TRPM7, ATF7IP, SIAH1, NOX4, CCNB1, FSCN1, SENP7, CDK2AP1, DHCR24, ARPC1B, NUAK1, MAP3K5, HAUS4, CSNK1A1, MTOR, ELAVL1, OXTR, PRKAA2, NFKB2, MCL1, SERPINE1, PLA2G2A, PRKCH, TGFB1I1, SELENBP1, RNASEL, MNX1, HDAC7, CREG1, KNDC1, SORBS2, EGR2, NEDD4, DUSP6, EWSR1, WWP1, SIRT6, LMNB1, NFE2L2, KDM1A, ABI3BP, NUAK2, CHD5, MCRS1, INPP4B, IL6, PRMT6, BCL2L1, ME2, TFG, TOM1, IRAK4, HSPA2, POT1, RPTOR, NOLC1, ETS2, UBE2I, SMAD6, DDAH2, KIF2C, SIN3B, ARF1, CENPA, HJURP, PPARG, INCENP, MDK, NDST2, SFN, RPL11, RHOA, SMAD3, TYK2, NF1, SUZ12, BRIP1, CTNNAL1, NACC1, BLVRA, ETS1, DDIT4, PHB2, BRAF, NADK, LIN52, LPAR1, VENTX, RASSF5, MEN1, SKP2, MEF2A, ARID1B, ESRRB, FGFR3, FIS1, ENDOG, YWHAB, PGR, EIF4EBP1, ITPKB, ASAH1, RBP1, VDR, SDC1, PITX1, ENO1, ERRFI1, KRT19, METTL14, LGALS3, PPM1B, HIPK2, BRCA1, MAP2K3, AXL, TPX2, RAF1, ULK3, CCND1, MATK, ATG12, XPC, ANXA5, ALKBH3, MMP9, TGFB2, CDK18, RRM2B, ASPH, MYBL2, STK40, NANOG, IL24, PINK1, FASTK, RRAD, NIPA2, MAP2K7, EIF4G2, TFDP1, CUX1, CBS, STAT1, TP53I3, LIMA1, DIDO1, POU3F1, ERCC1, EPOR, KDM4A, CHUK, CDCA4, BAZ1A, ME1, NOTCH1, SLC31A2, UBE3A, HEPACAM, IRF3, UBTD1, SNAI1, TGFBR1, DUSP3, MTHFD2, MAP2K6, LY6D, ARID3A, SALL1, RNASEH2B, ABI3, ITSN2, CD82, HSPA1A, NDRG1, AKR1B1, WNT5A, SUPT5H, ZMYND11, TP53BP2, FOXO1, DGCR8, KCNA1, RECK, NSUN2, KIF11, SIK1, BIN1, SMARCA4, SIRT7, PRKD2, EPHA3, CBX8, TRPM8, FXR1, DIRAS3, PDZD2, WT1, ITPK1, CHEK1, RAPGEF4, MAGOHB, JAK2, TPP1, MCM3AP, HIRA, FGFR2, TP53INP1, MAEL, TEAD1, BMP4, RBM38, ARID1A, MYCN, WNT7B, SOX1, RECQL4, HK3, ITGB4, HSPA9, GGCT, RBBP4, NRF1, PAK2, TMEM9B, RARB, MVK, MARCKS, ITPR3, CDK4, USP1, MET, CDCA2, SMARCA2, PAPSS2, BMS1, GMPS, KDM6B, RRAS2, MOS, PATZ1, MAD2L1, MAP3K6, THRB, CDKN1A, CKB, PROX1, WNT16, HSP90AB1, CDK6, BCL11B, PTK2, TAGLN, MAPK12, IFI16, UBE2N, NHEJ1, UHRF1, TBX2, IGFBP5, GRIK2, KL, HMGA2, MAP4K1, PON1, CCND3, RASSF1, LCN2, GKN1, ESR1, CDKN1B, HIVEP1, DUSP1, TERF2, CBX7, PPARGC1A, CYB5R3, ITGB3, SOCS1, LPAR3, MAPK1, TBX3, TWIST1, IRF5, BCL6, PHGDH, TP63, ATG10, PNPT1, PARK7, KDM2B, YWHAZ, PURB, HSPA5, TBPL1, LATS2, CARM1, SREBF1, PTTG1, MAPKAPK5, CLU, FXN, EGLN1, WSB1, ATP6V0A2, FLT1, RRM1, FOXA1, SMARCD1, ACLY, ASF1A, NF2, GRK4, FOXM1, SLC5A2, ANAPC1, ID1, MEOX1, ALDOA, FERMT2, AKT1, ETV6, LOXL2, ALOX15B, TRRAP, TTK, CDK2, CDC7, NFKBIA, GRK6, MAD1L1, LEO1, CXCL1, DOT1L, SAMHD1, UBE2C, CCL2, PPP2R1A, PLD2, TERT, S100A6, HDAC1, DNMT3B, SENP1, NEK4, GDF15, WIPI1, NINJ1, SYK, HSPB1, XPO1, BAG3, LIMK1, SOD2, CLCA2, RB1, PDCD10, OTX2, HOPX, IGFBP1, MAPK9, ATG7, MYBBP1A, FBXO5, CAV1, ATF6, LMNA, SMAD5, PES1, MYLK, HDAC3, MEIS2, SIX1, CEBPG, ASXL2, GRN, ACER2, HDAC4, CNOT6, ZNF217, PMVK, TSC22D1, EZH2, MT1G, HSP90AA1, CCNA2, CEBPB, KDR, GAPDH, SOX4, FNTB, MIF, E2F1, CPT1C, STAT3, RELB, E2F7, TLR4, IRF1, AGT, PIK3R5, WNT2, MAP2K1, ZMAT3, DMTF1, DDB2, PIK3CA, BIRC5, CYP26A1, CXCR2, PELP1, CTSD, XAF1, MINK1, ZEB1, TACC3, NTN4, OGG1, PDIK1L, BCL3, PDGFB, TGFBR2, ARRB1, RAP1GAP, NEK2, NEK9, MAF, FBXO31, AHR, HTRA1, CHAF1B, CASP2, ENG, FGFR1, TBK1, RTN4, FOXP1, YEATS4, EIF2AK3, NLRX1, SYT1, MMP7, NUTF2, MCAM, CDK5, HNRNPAB, PARP1, SPARC, PYGL, SUMO3, STUB1, TLR2, DPP4, RUNX1, SGK1, STK32C, LIN9, BHLHE40, ATF3, NEK6, ATXN10, RPS14, MORF4L1, SMAD1, MVP, PRKCD, TGFBI, BMPR2, TLR3, BNIP3L, HMGCR, KAT5, RBPJ, SRF, TRDMT1, PLA2R1, NOTCH3, KEAP1, NPM1, NLK, SMG1, CNOT6L, RBL2, PPP1R13B, SMAD2, IGFBP7, KLF4, NCAPG2, AAK1, ING5, ING1, MXD4, TEAD4, FERMT1, DPY30, ZNF148, BUB1B, MAPK14, EPAS1, SLC13A3, ALDH2, FOXD1, TLR10, CDK5R1, NR2E1, PAX8, SYT7, PAK4, TYMS, PTGS2, BTG1, SPOP, PRPF19, KCNJ12, RASSF4, ITPR2, STAT5A, IL1A, RAD23B, STIM1, SOX5, PRODH, VCAN, ZDHHC3, MAP2K2, ARG2, OPA1, CIT, NBR1, ITPR1, BTG3, HNRNPC, STAT5B, LIN54, FBXO4, MAST1, AKTIP, CLPP, PML, KDM4C, TIMELESS, ENTPD7, FASN, LATS1, LOX, SMARCB1, ERBB2, IGFBP3, EEF1E1, TP53, BCL2, UBE2V1, DICER1, AGR2, EHF, TNFSF13, MUS81, CTNNB1, DNMT3A, HNRNPA1

Column: medi-105-e47376-s001.xlsx-Table_S4-probeID; medi-105-e47376-s001.xlsx-Table_S4-Located_Gene; medi-105-e47376-s001.xlsx-Table_S5-probeID; medi-105-e47376-s001.xlsx-Table_S5-Gene; medi-105-e47376-s001.xlsx-Table_S5-SYMBOL
Genes (604): SMAD5, NOTCH1, CAVIN1, FGFR2, SMURF2, ITPK1, ATG7, LAYN, DNMT3B, DUSP6, CARF, PSMB5, ETS1, EP300, MEOX1, LIMA1, PSMA2, MAP2K3, CKB, MIF, BRD7, IFNG, LATS2, GAPDH, EIF2AK3, ITSN2, SENP7, STK4, XPO1, CKAP2, ATXN10, HSPA5, MAPKAPK5, FXN, TYK2, BIN1, KL, ZMAT3, MRTFA, CRISPLD2, TAGLN, BECN1, SKP2, MAVS, MAP2K2, MUS81, TLR10, HOPX, EID3, PATZ1, KCNJ12, PHGDH, PMVK, MCL1, TYMS, ACLY, IFI16, ZDHHC3, TNFSF13, BRAF, JPT1, CDK4, SMAD1, FLT1, HJURP, SPI1, ASXL2, BCL2L2, HS2ST1, TIGAR, ARID3A, PARK7, JUN, SORBS2, NADK, PIK3CA, PURB, VENTX, CLU, MAPK14, RRAD, NEDD4, FDPS, AKTIP, LRRK2, ATG5, RPTOR, DEPTOR, MAP3K6, ING2, ENDOG, STAT6, ESR1, FOXO1, MAD2L1, FIS1, RASSF1, SREBF1, MAP4K1, SELENBP1, ABCB1, SGK1, JAK2, METTL14, PRKD2, BCL2L1, MDH1, CPT1C, YWHAB, SMAD6, CUX1, TACC3, CNOT6L, ZNF148, YPEL3, S100A6, ACKR1, MTDH, TOM1, SIRT1, CAV1, GRN, HMGB1, TTK, NLRX1, ATM, ILF3, WNT16, MAP3K5, BCL2, HIVEP1, NRAS, NQO1, FBXO5, CCN2, MTHFD2, WSB1, STAT1, GGCT, TMEM9B, MAPK9, BIRC5, MVK, GMPS, SUPT5H, PRKCH, NFKBIA, ARF1, LPAR1, TPP1, PIN1, STAT5B, ARPC1B, SMAD3, AURKA, KAT5, CLPP, YWHAZ, NEK9, MEN1, PRPF19, SFN, DIDO1, RAD51C, CDKN1A, ATF6, SLC31A2, SMARCA2, PTK2, NEK4, IRAK4, FANCD2, CDKN1B, KLF4, MAP2K1, SOCS1, STIM1, MITF, ABI3, IL6, CTH, PHB2, TGFB1I1, RAD21, NEK6, EEF1E1, TLR2, PPARG, KDM2B, LGALS3, SPARC, TP53BP1, HMGCR, MOB3A, NBR1, NFE2L2, BLVRA, ATG10, SUMO3, MDM2, AKR1B1, RELA, HSP90AB1, LIN9, KNDC1, PDGFB, OGG1, SIRT3, SMAD2, EZH2, KDM4C, HDAC7, UBTD1, ATF3, BTG2, EIF4G2, CBX7, CASP2, PDCD11, RNASEH2B, INPP4B, DPY30, HIPK2, CDKN2AIP, NCAPG2, YEATS4, MRTFB, MAGOHB, SPHK1, ME1, ULK3, DYRK1A, NRF1, BNIP3L, MTOR, RNASEL, OXTR, KDM5B, SMG1, CDK6, JUNB, ITPR1, BRIP1, CBS, ENO1, RB1, CCNA2, RECK, STAT3, P3H1, NSUN2, PLD2, MME, RPS14, HSP90AA1, TLR3, FBXO31, MAD1L1, SUMO2, NDST2, FOS, PPM1B, SIRT6, MCRS1, MYC, HTRA1, TRA2B, LIMK1, FOXQ1, IRF5, TFG, PEX19, DOT1L, PES1, ELOA, ARID1A, ENG, TRRAP, SMARCB1, BMP4, MVP, HDAC1, PDZD2, ERCC1, CDKN2A, FASTK, UBE2N, CDC7, TBK1, TBPL1, PIK3R5, WWP1, HMGB2, GSK3B, LIN52, CBX8, IMMT, HNRNPAB, MARCHF5, PTPN1, MAPK1, PINK1, CEBPG, DNMT1, RBPJ, THRB, PIM1, TIMELESS, SAT2, GMNN, LOXL2, VDR, RBM39, FBXO4, INCENP, CHAF1B, VEGFA, SENP1, CDH1, MKRN1, SRSF3, NCAPH2, RRP8, PAK4, DDIT4, NDRG1, ATRAID, MAF, MEF2A, RRAS2, PAPSS2, TP53BP2, ITGB3, BRCA1, SOX4, GRK4, MATK, HSPB1, WIPI1, SLC16A7, TOPBP1, ASF1A, LOX, TP53, OPA1, SYT1, PEA15, GDF15, PARP1, DDAH2, SUZ12, CHEK2, RBL1, DPP4, CD28, ZNF217, UTP6, RARB, HDAC4, DDB2, LMNB1, WRN, XAF1, ITPR3, PTTG1, CEBPB, P2RY14, SIK1, CDC45, HNRNPA1, MCM3AP, NIPA2, CXCR2, FSCN1, CHD5, TGFBI, NF1, PML, WEE1, TGFBR1, RPL11, ASPH, TGFB2, SMARCD1, DUSP1, PIK3C2A, DICER1, RASSF4, DGCR8, NUAK2, ERBB2, CDK2AP1, GEMIN2, ERRFI1, ALKBH3, RAN, CTSD, PRMT6, UBE2C, NEK1, GRSF1, EPOR, CDK5R1, CTNNB1, PAX8, MMP9, HAUS4, TRDMT1, SERPINB2, PEBP1, IGFBP3, HELLS, RUNX1, NINJ1, ANAPC1, KEAP1, GLI1, SAMHD1, AGO2, FGFR1, CHUK, SPOP, ATG4D, CDKN2B, TSC22D1, ZEB1, ACER2, CCL2, BCL3, CDK2, PPARGC1A, ALDH2, STK40, CDC25A, RELB, ZMPSTE24, ABI3BP, SMC2, VCAN, IL1RN, CD82, SPAG9, ATG12, ATP6V0A2, SELENOH, PDCD10, MYLK, FNTB, TP53I3, HK3, BAG3, DUSP3, ALOX15B, RRM2B, TP63, RRM1, RTN4, SOD1, HOXA9, ITPR2, PDCD4, LPAR3, ENTPD7, ASAH1, BTG3, TP53INP1, DNMT3A, MCM7, PRKD1, USP28, GNMT, CCNB1, BAZ1A, RAP1GAP, ETV6, ING1, SRSF2, CCND1, BMPR2, TRPM7, SIAH1, CDCA4, USP1, IL24, BAP1, CCND3, CSNK1A1, FASN, CTNNAL1, MYD88, HIF1A, CNOT6, E2F3, KDM1A, RBM38, CDK18, AURKB, STK32C, PBRM1, HDAC3, DHCR24, MST1, CYB5R3, CXCL1, PPP2R5A, EIF2AK2, BTG1, STN1, NR1H2, ARRB1, TGFBR2, MORC3, ILK, NBN, SRF, SERPINE1, PLK1, TXN, EGR2, EPAS1, IL1R1, SIN3B, PAK2, PYGL, MINK1, CSNK2A1, GADD45G, RBL2, ATF7IP, XPC, LBR, AXL, STAT5A, PRKCD, CD34, BHLHE40, GRK6, CDCA2, MAP3K7, CAPNS1, EGLN1, KIF11, ME2, PSMB1, IRF3, SETD1A, UBE2I, PPIB, KDM4A, LMNA, NUDT5, CBX5, SYK, NAMPT, TRIM28, AHR, TPR, PPP1R13B, PNPT1, SLC5A2, ZMYND11, IRF1, SMARCA4, ITPKB, CHEK1, TLR4, LIN54, EIF4E, FBXO22, DMTF1, NUAK1, ANXA5, RAD23B, BCL6, CARM1, RUVBL2, MYBL2, CIP2A, PPP2R1A, HAS1, RAF1, RPS6KB1, ING5, ARID4B, ETS2, CREG1, LCN2, DTL, TERF2, KDM6B, PTGS2, GNG11, DEK, RNASEH2A, RACGAP1, SP1, RBBP4, MYBBP1A, AKT1, RCC1, BMS1, IGFBP7, NACC1, SFRP1

Column: medi-105-e47376-s001.xlsx-Table_S6-probeID; medi-105-e47376-s001.xlsx-Table_S6-Gene; medi-105-e47376-s001.xlsx-Table_S6-SYMBOL
Genes (603): INCENP, SLC16A7, NFE2L2, ASXL2, FXN, CDKN2AIP, TERF2, BRD7, FASN, HDAC1, FBXO4, TP53INP1, PEBP1, HOPX, DDB2, TTK, BHLHE40, SYT1, PDCD4, LIN54, PPM1B, ME1, RCC1, TAGLN, METTL14, DPP4, FIS1, AKT1, SIRT6, BAZ1A, BIN1, PIK3R5, MAP3K5, MINK1, ME2, PRKD2, THRB, HOXA9, ANAPC1, IFNG, NLRX1, PMVK, SERPINE1, RBL2, XPC, TRRAP, CHD5, BMP4, S100A6, CIP2A, NOTCH1, MAPK14, ILF3, PIM1, DGCR8, MUS81, ITSN2, PLD2, MRTFA, UBE2N, RNASEH2B, KL, MITF, NUDT5, TGFBR1, TXN, CNOT6, PPIB, KDM4A, RBBP4, IMMT, EIF4E, PPARG, CCNB1, ATG5, MME, MARCHF5, CCND3, ALDH2, HSP90AA1, RAN, NEK6, ARID4B, MEF2A, ING1, UTP6, ZMAT3, ETS1, RPS14, NAMPT, MAGOHB, SPARC, CDC7, HDAC3, CDK2AP1, ATF7IP, CYB5R3, ALKBH3, USP28, HNRNPA1, GRN, DYRK1A, YEATS4, NQO1, HJURP, FANCD2, MAD2L1, ATG12, DNMT1, RPS6KB1, HAS1, GRK6, MST1, RASSF1, ABCB1, SPI1, CCL2, MAP3K7, SRSF3, PIK3C2A, BAP1, KDM4C, WEE1, HDAC7, IRF1, CDK5R1, STAT3, MAVS, USP1, DNMT3A, ACKR1, WSB1, LPAR1, SFRP1, PAPSS2, PES1, MYLK, PURB, HS2ST1, SMARCB1, RTN4, FBXO5, MTDH, HDAC4, STAT5B, NDRG1, IL1RN, RRP8, ZEB1, RAD23B, PDGFB, CAV1, SPAG9, LOX, CTNNAL1, LCN2, SIRT3, SAMHD1, CDK4, TP53I3, KDM1A, PSMB1, BTG1, KAT5, MAD1L1, SMAD3, SLC5A2, UBE2I, LOXL2, LGALS3, STAT6, NSUN2, NUAK2, SMC2, NIPA2, SUMO2, BIRC5, LMNA, NRAS, SLC31A2, SREBF1, FOXO1, CARM1, CPT1C, MYC, ING2, IFI16, PRKD1, MVP, MAP2K2, GNG11, DTL, OGG1, ZDHHC3, TLR3, NEK1, STN1, ENG, SMAD1, ABI3, GMPS, MCM3AP, CNOT6L, SUZ12, RRM1, DMTF1, PRKCD, BCL3, RAD21, RAP1GAP, PDZD2, CDKN2A, AXL, PDCD11, LMNB1, PLK1, STK4, BCL2L2, RARB, MATK, NEDD4, RNASEH2A, KLF4, TP63, IL1R1, WNT16, CLPP, PTTG1, PSMA2, LATS2, PRMT6, ENTPD7, JUN, ACLY, MORC3, ITPR1, CHEK2, FOXQ1, CBX5, RBM38, XAF1, GNMT, SORBS2, CHEK1, AKTIP, CKAP2, CDCA2, IL6, LIMK1, SPHK1, CCND1, CBX8, ITPR3, RBPJ, EEF1E1, SAT2, KCNJ12, IGFBP7, GAPDH, NF1, RNASEL, PIK3CA, ITPKB, PSMB5, MAPK1, PHB2, PTGS2, CD28, ATG10, ITGB3, CDC45, VEGFA, EPOR, PAK4, GADD45G, ATP6V0A2, VCAN, ELOA, TRPM7, NR1H2, PRPF19, CXCL1, ASAH1, PAX8, TGFB1I1, CUX1, YPEL3, TYK2, ARID1A, ATG4D, NBN, EGLN1, WRN, RPTOR, PPARGC1A, CTNNB1, LIN52, ENDOG, PAK2, SENP1, RECK, TACC3, CEBPB, ASF1A, PPP2R5A, CDCA4, CDKN2B, ANXA5, CHAF1B, FASTK, ETV6, RASSF4, CXCR2, MIF, EPAS1, CDKN1A, BCL2L1, MYBL2, GEMIN2, SGK1, RELA, EGR2, RB1, SUMO3, RRAS2, SMARCA4, FGFR2, DPY30, UBTD1, MCL1, SMAD6, CAVIN1, SMURF2, TNFSF13, TLR2, ARPC1B, AURKB, RBM39, FLT1, KDM2B, MYD88, DUSP1, DICER1, FBXO22, RRM2B, DOT1L, ITPK1, CTH, OXTR, DDAH2, TYMS, ZMYND11, ULK3, DHCR24, NFKBIA, SIK1, WIPI1, RAD51C, MAPKAPK5, TGFB2, AHR, CDK2, ATF3, XPO1, SMAD5, SIRT1, KDM5B, P2RY14, CSNK2A1, BAG3, RELB, DDIT4, BRIP1, PRKCH, VDR, KIF11, YWHAZ, CD82, BMS1, EID3, IRF3, MMP9, ATM, DEPTOR, TGFBI, SKP2, TP53BP2, SFN, INPP4B, MDH1, MTOR, TP53BP1, SRF, ATG7, CCNA2, AURKA, SERPINB2, TIMELESS, STK40, SELENOH, CBS, P3H1, UBE2C, YWHAB, SRSF2, ESR1, SMARCA2, CDKN1B, BRAF, SIN3B, PTK2, NADK, DIDO1, NBR1, SOD1, PBRM1, PYGL, NRF1, SIAH1, CD34, AKR1B1, CBX7, NCAPG2, FNTB, MAPK9, HK3, TLR10, STAT1, AGO2, ERCC1, TRIM28, PEA15, SOX4, SMARCD1, ENO1, TOPBP1, EIF2AK3, ZNF217, MAP2K3, ATXN10, CSNK1A1, CKB, JAK2, HIVEP1, MKRN1, ERRFI1, ERBB2, ARID3A, PML, TRDMT1, SUPT5H, BTG2, HNRNPAB, RUNX1, EZH2, FGFR1, RACGAP1, MRTFB, CLU, NDST2, MAP3K6, KNDC1, FOS, IGFBP3, MOB3A, FBXO31, HMGB1, OPA1, TBPL1, BLVRA, SMAD2, EIF2AK2, ILK, TGFBR2, GMNN, SYK, ATRAID, PEX19, ITPR2, HSPB1, CASP2, GLI1, SP1, RBL1, WWP1, HAUS4, PNPT1, HELLS, BCL2, TOM1, GRSF1, BTG3, MCM7, ACER2, RUVBL2, MTHFD2, PARP1, CDK6, LIN9, KEAP1, MYBBP1A, TFG, LRRK2, ATF6, MAP2K1, PARK7, EP300, NUAK1, GGCT, CRISPLD2, PPP1R13B, MAF, TPP1, JPT1, NEK4, TBK1, ABI3BP, PATZ1, CEBPG, PPP2R1A, HTRA1, HIPK2, PIN1, ASPH, ETS2, SELENBP1, TP53, NCAPH2, CREG1, TIGAR, ARF1, MVK, IRAK4, EIF4G2, CTSD, CDH1, MCRS1, RRAD, CDC25A, STK32C, GSK3B, HSPA5, ING5, TPR, BMPR2, HMGB2, CAPNS1, CDK18, BECN1, SENP7, PTPN1, BNIP3L, HIF1A, DEK, NINJ1, LBR, TMEM9B, VENTX, DUSP6, FDPS, DUSP3, ARRB1, BRCA1, CHUK, TSC22D1, PDCD10, SETD1A, CARF, LPAR3, TLR4, JUNB, LIMA1, MDM2, MAP4K1, MEOX1, NACC1, CCN2, TRA2B, PINK1, RAF1, SPOP, GRK4, KDM6B, SMG1, IRF5, GDF15, MEN1, HMGCR, BCL6, FSCN1, DNMT3B, STAT5A, STIM1, LAYN, E2F3, ALOX15B, IL24, PHGDH, SOCS1, ZNF148, ZMPSTE24, NEK9, RPL11

Column: medi-105-e47376-s001.xlsx-Table_S7-probeID
Genes (113): PARK7, CDKN1B, FGFR3, SPHK1, APEX1, RAD23B, SFRP1, CTSB, MTHFD2, G6PD, SIRT3, BIN1, PSMB1, CD40LG, TPP1, HSPB1, SAT2, HSF1, WIF1, SPARC, PBRM1, MIF, MAPK9, TLR3, FASN, ULK3, GAPDH, NUDT5, IGFBP1, CRISPLD2, LIMA1, IGFBP7, GDF15, MAP2K1, VEGFA, STAT6, LAYN, GNMT, YWHAB, SYK, DPY30, MMP7, ASPH, FIS1, ANXA5, YEATS4, NQO1, AGT, PMVK, IRAK4, STAT3, EGLN1, PAK4, ARG2, NTN4, IRF3, FOXO3, SMAD1, PYGL, ALDH2, ASF1A, CREG1, CTSD, SUMO3, GPC3, TP53I3, ALOX15B, IL1R1, MET, NHEJ1, MCL1, RRAS2, IL1RN, MST1, STIM1, NUTF2, HSPA1A, HNRNPAB, AKR1B1, MAD1L1, HTRA1, BLVRA, PIK3CA, PEBP1, KDR, RRM2B, MDK, LGALS3, TGFBI, ARRB1, FGFR1, PLA2R1, CXCL1, ENG, GRN, EPHA5, UBE2C, MMP9, MDH1, TAGLN, TRDMT1, ALKBH3, KL, NOTCH1, PLA2G2A, NADK, PIR, RBP1, MAPK12, ARPC1B, IGFBP3, S100A6, SERPINE1

Column: medi-105-e47376-s001.xlsx-Table_S7-Located_Protein
Genes (59): UBE2C, HTRA1, STAT6, PYGL, PLA2R1, SPARC, ASPH, PLA2G2A, TPP1, HSF1, GDF15, PIR, PAK4, APEX1, IGFBP1, EGLN1, ALDH2, NUDT5, FIS1, S100A6, G6PD, PBRM1, IL6R, IRAK4, SFRP1, STIM1, RBP1, NUTF2, STAT3, NADK, IGFBP3, TLR3, GNMT, MMP7, MMP9, ULK3, WIF1, BIN1, RRAS2, MIF, MAPK9, NHEJ1, SAT2, CREG1, MCL1, MAP2K1, ASF1A, DPY30, PMVK, GRN, SERPINE1, ARRB1, SUMO3, FOXO3, PARK7, LIMA1, IGFBP7, FGFR3, SMAD1

Column: medi-105-e47376-s001.xlsx-Table_S8-probeID; medi-105-e47376-s001.xlsx-Table_S9-probeID
Genes (109): NHEJ1, HSF1, VEGFA, ENG, EPHA5, MAPK12, CREG1, RAD23B, HTRA1, NUTF2, YWHAB, GAPDH, ASF1A, LGALS3, LAYN, MAD1L1, LIMA1, FGFR3, TP53I3, PARK7, ARPC1B, TPP1, ALOX15B, MIF, CDKN1B, ARG2, GNMT, MST1, MAP2K1, AKR1B1, SERPINE1, SMAD1, PAK4, MAPK9, PSMB1, IRF3, SFRP1, BLVRA, TGFBI, PLA2G2A, DPY30, IL1RN, TAGLN, ARRB1, IL1R1, PYGL, ALKBH3, TLR3, HNRNPAB, TRDMT1, IGFBP3, FIS1, PLA2R1, ANXA5, ALDH2, UBE2C, CTSB, AGT, MMP9, CTSD, FGFR1, SPHK1, IRAK4, MDK, HSPA1A, NTN4, WIF1, FOXO3, NOTCH1, FASN, PIK3CA, MDH1, ASPH, NUDT5, GRN, IGFBP1, IGFBP7, SIRT3, SYK, HSPB1, MCL1, CRISPLD2, STAT3, SPARC, CXCL1, PEBP1, KDR, RRAS2, MMP7, STIM1, KL, RBP1, SUMO3, MET, RRM2B, APEX1, PMVK, NADK, YEATS4, STAT6, BIN1, SAT2, PBRM1, NQO1, GDF15, S100A6, EGLN1, ULK3, MTHFD2

Column: medi-105-e47376-s001.xlsx-Table_S8-Gene; medi-105-e47376-s001.xlsx-Table_S9-Gene
Genes (57): IGFBP1, PLA2R1, GNMT, CREG1, NUTF2, ULK3, RRAS2, TPP1, PBRM1, GRN, FOXO3, BIN1, LIMA1, MIF, EGLN1, STAT6, APEX1, MAPK9, STAT3, IGFBP7, MAP2K1, NHEJ1, MCL1, WIF1, ARRB1, MMP9, SAT2, PYGL, PAK4, STIM1, IGFBP3, RBP1, FGFR3, SPARC, SFRP1, FIS1, SERPINE1, S100A6, MMP7, SMAD1, UBE2C, DPY30, HTRA1, GDF15, PLA2G2A, IL6R, IRAK4, NUDT5, ASF1A, NADK, HSF1, TLR3, ALDH2, ASPH, PMVK, PARK7, SUMO3

Column: medi-105-e47376-s001.xlsx-Table_S8-ENSEMBL; medi-105-e47376-s001.xlsx-Table_S9-ENSEMBL
Genes (106): IGFBP3, YEATS4, HNRNPAB, BLVRA, SUMO3, TGFBI, ULK3, PAK4, ARRB1, IRF3, RRM2B, TLR3, PMVK, MET, NUDT5, SAT2, PLA2R1, NHEJ1, SPHK1, WIF1, FASN, ENG, ASPH, ALOX15B, FGFR1, MDH1, PBRM1, MIF, SYK, EGLN1, LGALS3, HSPB1, KDR, KL, TP53I3, UBE2C, IL1R1, STIM1, CDKN1B, ARPC1B, PYGL, PEBP1, MAP2K1, IGFBP1, STAT6, MTHFD2, BIN1, FGFR3, ALKBH3, AKR1B1, CREG1, MMP9, IL1RN, ARG2, LIMA1, RBP1, EPHA5, TRDMT1, RAD23B, MDK, GNMT, TPP1, FOXO3, CTSD, IGFBP7, ANXA5, NQO1, PARK7, PSMB1, VEGFA, MMP7, ALDH2, TAGLN, IRAK4, GDF15, MAPK12, NTN4, CRISPLD2, SMAD1, NADK, AGT, MCL1, HTRA1, S100A6, FIS1, SPARC, HSPA1A, YWHAB, LAYN, DPY30, MST1, SERPINE1, MAPK9, STAT3, PLA2G2A, NUTF2, GRN, RRAS2, SIRT3, ASF1A, PIK3CA, MAD1L1, GAPDH, NOTCH1, CXCL1, SFRP1

Column: medi-105-e47376-s001.xlsx-Table_S10-Expo_Gene; medi-105-e47376-s001.xlsx-Table_S10-Outco_ID; medi-105-e47376-s001.xlsx-Table_S10-Outco_Gene
Genes (461): ABI3BP, NEK1, STK40, AKT1, FXN, DIDO1, AKTIP, ITPKB, SIRT6, ACER2, NOTCH1, TP63, MAP2K1, ENG, THRB, ASF1A, RNASEH2B, JAK2, BCL6, ME1, PATZ1, XAF1, BMS1, TMEM9B, DDAH2, ERRFI1, GMPS, GRN, MYBBP1A, HDAC4, S100A6, WSB1, RPTOR, MKRN1, RASSF1, PAK4, CCNB1, ATM, ITSN2, HDAC7, ERBB2, RBM38, HDAC1, DOT1L, MCL1, CPT1C, CDCA2, SMARCA4, HNRNPA1, ALKBH3, IMMT, CAV1, YEATS4, ANAPC1, MAD2L1, DMTF1, IRF1, TGFBI, CEBPB, BIRC5, CDKN1A, CBX7, SMARCB1, PDCD10, IFI16, ANXA5, HK3, TAGLN, SRF, PPM1B, ACLY, ERCC1, TPP1, HNRNPAB, STAT3, LOX, SUMO3, TP53INP1, SMARCD1, SFN, STIM1, NEK9, SIN3B, NACC1, BRCA1, HDAC3, PPARG, MAF, DUSP6, MAP2K3, RPS14, STAT5B, CLU, DGCR8, HSP90AB1, KAT5, TRDMT1, KDM2B, ATP6V0A2, YWHAB, NADK, HAUS4, KCNJ12, FBXO5, XPC, CCNA2, DDIT4, MEF2A, ALDH2, MAPK14, NDST2, EZH2, METTL14, SAMHD1, TERF2, CRISPLD2, OGG1, TP53I3, GNG11, UBE2I, SOCS1, VCAN, DUSP3, LCN2, ZMYND11, SGK1, BMP4, DNMT3A, BLVRA, UBE2N, INCENP, MIF, MCM3AP, PMVK, TLR10, TYK2, BCL3, CNOT6, PIK3CA, STAT1, PHGDH, XPO1, SREBF1, CTNNAL1, IRF5, ITPR3, TP53BP1, LIMA1, TACC3, IL6, CCND3, NFKBIA, CLPP, ASPH, CDK2AP1, ENTPD7, NF1, MATK, BIN1, TYMS, SENP7, ATXN10, BTG1, E2F3, SIK1, FOXO1, ETS2, SMG1, LIN54, PARK7, SMAD5, EIF2AK3, TBK1, CYB5R3, ZMAT3, ALOX15B, RTN4, NCAPG2, CHEK1, BTG2, RBBP4, LIMK1, MCM7, ILF3, MEN1, KEAP1, BCL2L1, LATS2, HAS1, KDM1A, BHLHE40, ATG4D, PARP1, RELB, FLT1, LOXL2, MAP2K2, MAGOHB, KDM6B, IL24, BCL2, TGFB1I1, ETS1, GRK6, SPOP, FSCN1, FASTK, KLF4, RRAD, BNIP3L, PRKCD, CUX1, RARB, NLRX1, DUSP1, PPARGC1A, SPARC, MTHFD2, ATG7, ITPR2, KIF11, SLC31A2, EGR2, NBR1, IGFBP7, TLR4, CDK18, ZNF148, LMNA, STAT5A, EGLN1, ING1, ULK3, ZNF217, PURB, FBXO31, SMARCA2, SELENBP1, STK32C, LGALS3, ME2, ITPK1, NEK6, SYK, LAYN, PNPT1, PPP2R5A, PML, IRAK4, LPAR1, CBX8, MAP3K5, SMAD3, BMPR2, GAPDH, RAF1, EIF4G2, HSPB1, PRKCH, BAG3, GDF15, NIPA2, KDM4C, IRF3, VENTX, PPP2R1A, TLR2, WNT16, GRK4, PRMT6, RAD23B, PHB2, SMAD1, TIMELESS, CDK6, PLD2, TSC22D1, CBS, NINJ1, DPP4, TTK, OXTR, CHAF1B, ENO1, PTK2, NFE2L2, ARPC1B, CD82, PDZD2, VDR, ARRB1, EPOR, BRAF, MAD1L1, TGFBR1, PDGFB, KDM5B, DNMT3B, DPY30, CTNNB1, FASN, SERPINB2, CDC7, DICER1, MEOX1, TRPM7, ING5, LPAR3, NUAK1, TNFSF13, CARM1, YPEL3, CNOT6L, MCRS1, NRF1, CCND1, SMAD2, CDKN1B, SPI1, PRPF19, PTGS2, KDM4A, MYBL2, GNMT, ARF1, UBTD1, UBE2C, MAP3K6, FNTB, LIN52, ATF7IP, ASXL2, RB1, EPAS1, EEF1E1, TRRAP, ENDOG, GGCT, SFRP1, SIRT1, HJURP, NR1H2, SUPT5H, HSPA5, PYGL, ESR1, ATF6, DDB2, ITGB3, ATF3, OPA1, FGFR1, ABI3, MMP9, CD34, LIN9, CEBPG, RECK, SKP2, SMAD6, CXCL1, RRM1, MAPK1, TFG, RRM2B, USP1, HMGCR, RUNX1, NSUN2, RBPJ, KL, RASSF4, RBL2, MINK1, FBXO4, CHUK, CSNK2A1, MVP, TGFB2, MVK, INPP4B, RNASEL, PSMB1, MAPKAPK5, PINK1, CDCA4, ZDHHC3, RPL11, CCL2, ARID1A, MAP4K1, SYT1, TP53, AHR, NEDD4, ATG10, KNDC1, ZEB1, CASP2, CDH1, PTTG1, IGFBP3, YWHAZ, ASAH1, HOPX, SENP1, SLC5A2, EIF4E, RRAS2, FIS1, CSNK1A1, SORBS2, EIF2AK2, CDK5R1, TGFBR2, WIPI1, DHCR24, SERPINE1, HTRA1, RAP1GAP, BAZ1A, TOM1, CTSD, BRIP1, CXCR2, CHD5, CKB, PRKD2, PAK2, SIAH1, LMNB1, ARID3A, AKR1B1, CDK4, MUS81, BTG3, AXL, NDRG1, ETV6, CREG1, ATG12, MTOR, HIPK2, TP53BP2, MAPK9, FGFR2, NEK4, MYLK, WWP1, PIK3R5, PAPSS2, ITPR1, PES1, PPP1R13B, CDK2, PAX8, TLR3, HIVEP1, TBPL1, NUAK2, HSP90AA1
